Paper: PMC8417750
Gene lists read by software from the paper's tables and supplementary files (Rummagene). Names were converted to human gene symbols, whatever the organism studied; row order is not kept.

Column: Table_2.xlsx-Supplementary_Table_1-Unnamed_8
Caption: were identified in the adrenal adenoma, facing 16 somatic mutations in the pituitary adenoma (**Supplementary Table 2**)  Table of somatic mutations identified in the adrenal and in the pituitary adenoma. Detailed description of the somatic mutations identified in both adrenal and pituitary adenoma  Click here for additional data file
Genes (34): PANK2 NR3C1 KANSL1L OR5J2 FAM181B RTTN OR12D2 UGT2B17 ING3 PTPN13 ARNT ANKLE1 NPTX2 TSFM FSCB TEKT1 USP8 PER1 PLEKHA7 SPATA31A6 ANAPC5 ARMC3 TACC2 DRC4 MROH8 CTNNB1 GDF5 EPX MLIP GRIK5 PRAMEF1 UPP1 EMC3 DCDC1
